Source: Rummagene, which extracts columns of genes from supplementary tables. Genes are given as human symbols even where the study used another organism, and not in the table's order.

Genes (32): AKT2, BTN2A2, CERS4, CKMT2, CPZ, CTAGE1, CYRIB, FTH1, GATAD2A, GDI1, HK1, IDH1, IL1B, KRT16, LHPP, METTL9, PIGT, PPP2R2B, PRKRA, RPL32, RPLP1, RPS25, RPS8, SCARB1, SCG3, SLC10A3, SLC25A19, SLC25A5, SPATS2, STAU1, TCF12, TMSB4Y
Column: 1756-0500-5-292.pdf-5-Up-regulated_genes; 1756-0500-5-292.nxml--Unnamed_5
Caption: to obtain a subset of 64 genes altered by the action of thalidomide (Table **3**)  Genes with altered expression due to thalidomide actionSymbolp66alphaRPL32FTH1RPS25HK1FLJ23518LASS4SPATS2PIGTIDH1BTN2A2PRKRADREV1SLC25A19CTAGE1SLC10A3LHPPGDI1BM-009CKMT2SCG3SCARB1FLJ14213KRT16TCF12CPZRPS8RPLP1PPP2R2BTMSB4YAKT2SLC25A5STAUIL1B

Genes (25): ANGPT1, APOH, CCNL1, CLCN6, CPA1, DAZ4, EPHX1, GNAI1, KCTD15, MFN1, MRPL46, NUP133, NXF3, PGC, PMM2, POLR3C, PPFIA1, PTBP1, PTX3, SLC17A6, ST3GAL1, TBCC, TMED1, VPS26C, ZBTB5
Column: 1756-0500-5-292.nxml--Up-regulated_genes

Paper: PMC3434117
